Source: Rummagene, which extracts columns of genes from supplementary tables. Genes are given as human symbols even where the study used another organism, and not in the table's order.

Genes (19): ASXL1, BCOR, DNMT3A, EZH2, FLT3, IDH2, NPM1, NRAS, PHF6, PTPN11, RUNX1, SETBP1, SF3B1, SRSF2, STAG2, TET2, TP53, U2AF1, ZRSR2
Column: 277_2024_Article_5976.nxml-Table_3-Mutation

Paper: PMC11868202
